Source: Rummagene, which extracts columns of genes from supplementary tables. Genes are given as human symbols even where the study used another organism, and not in the table's order.

Genes (6): ADAMTS1 MMP14 MMP9 SLC17A6 SLC17A7 SLC32A1
Column: 41598_2019_Article_55956.nxml--Gene
Caption: tissues according to the manufacturer’s instructions. Reverse transcription was performed using TOPscriptTM RT DryMIX (dT**1**)  The primers used for quantitative reverse transcriptase polymerase chain reactionVGLUT1VGLUT2VGATMMP9MMP14TenascinCADAMTS1

Paper: PMC6923377
